Paper: PMC4021004
Gene lists read by software from the paper's tables and supplementary files (Rummagene). Names were converted to human gene symbols, whatever the organism studied; row order is not kept.

Column: v1.xml-Table_1-Group
Genes (17): CASC3, DHX34, EIF4A3, MAGOH, MAGOHB, NBAS, PYM1, RNPS1, SMG1, SMG5, SMG6, SMG7, SMG8, SMG9, UPF2, UPF3A, UPF3B

Column: v1.xml-Table_1-Factor
Genes (7): PYM1, RBM8A, SMG5, SMG6, SMG7, UPF1, UPF2
